Paper: PMC9886886
Source: Rummagene, which extracts columns of genes from supplementary tables. Genes are given as human symbols even where the study used another organism, and not in the table's order.

Column: Table2.XLSX-Sheet1-Table_1_The_dilution_factors_of_the_primary_and_secondary_antibodies
Caption: Click here for additional data file
Genes (6): GRIN1 HABP4 NME1 PSMB7 SIN3B STX1A

Column: Table7.XLS-detailed_statistics_for_qRT-PCR-Supplementary_Table_7_Detailed_statistical_results_for_qRT-PCR
Caption: Click here for additional data file
Genes (9): CA1 CA2 CA3 CA4 CA5A CA6 CA7 CA8 DR1

Column: Table4.XLSX-Sheet1-Supplementary_Table_4_A_network_of_PD_immune-PD_genes_and_their_linked_genes
Caption: Click here for additional data file
Genes (57): ABL1 AHSA1 ATN1 BAG1 CASP7 CASP8 CDK5 CDK5R1 CRMP1 CYBB DNMT1 ENO2 F2 GRIN1 GSTM2 HDAC1 HDAC6 HSPB1 IMMT ITGB2 KHDRBS1 L1CAM LILRB1 MAP3K3 MCL1 NEDD8 NFKBIA NR4A1 NUB1 NUCB1 PAFAH1B1 PCNA PDHA1 PECAM1 PIN1 POLB PPID PRKACA PTGES3 RAN RB1 RGS4 RPH3A SLC8A1 SNCA STK39 STXBP1 TH TLR2 TRAF2 TRAP1 TRPM2 TXN USO1 VDR YWHAH YWHAZ

Column: Table4.XLSX-Sheet1-Unnamed_2
Caption: Click here for additional data file
Genes (80): ADD2 AMPH ANK1 APEX1 BAX BCL2A1 BCL2L1 BRCA1 CCT5 CD14 CDK16 CDK5 CREB1 CRYAB CYCS DCX DNAJB1 DNMT1 EED EPB41L3 EXT2 GNAI2 GNAO1 GRIA1 GSK3B GSTM1 HABP4 HLA-B HLA-G HNRNPK HSP90AA1 IRS2 ITGA5 ITGAM KRT18 LRRC1 MAP2 MAP3K3 MAPK10 MAPT MORF4L2 NCF2 NDEL1 NEDD8 NEFH NEFM NFKB1 NR0B2 PDHB PLA2G15 PROZ PSMA3 PSMD11 PSMD4 RAB1A RAD54L2 RAP1GAP RASA1 SERPINB2 SIN3B SLC12A2 SLC25A4 SLC6A3 SMURF2 SNCA SPTAN1 STX1A TH TLR1 TNFRSF1A TNFRSF4 TNFRSF8 TRAF2 TRPC6 TUBA1A TUBB UCHL3 YWHAB ZBTB16 ZNF205

Column: Table6.XLSX-Sheet1-Unnamed_1
Caption: Click here for additional data file
Genes (87): ADD2 AGTR1 AIMP2 AMPH APEX1 ARHGEF11 BAG2 BRCA1 C1QBP CDK16 CDK5 CDK5R1 DCX EIF2S2 EMG1 ENO2 EPB41L3 FEN1 FYN GNAO1 GNAZ GPRASP1 GRIA1 GRIN1 GRM1 GSK3B HABP4 HDAC1 HDAC6 IQGAP1 IRS2 KARS1 KLF5 KRT18 LDOC1 MAP1A MAP2 MAP2K4 MAP3K2 MAP3K3 MAPK10 MAPK6 MAPKAPK2 MORF4L2 NDEL1 NEFH NEFM NFKB1 NIT1 NKRF NME1 PAFAH1B1 PAFAH1B3 PFDN1 PGAM1 POLB PPP2R1A PRKACA PRKCB PRKCZ PSMB1 PSMB2 PSMB3 PSMB5 PSMB7 RAP1GAP RGS4 RGS7 RPH3A SIN3B SLC8A1 SNU13 SPTAN1 STX1A STXBP1 TERT TH TUBA1A TUBB TUBG1 TXN USP9X XRCC6 YWHAB YWHAZ ZBTB16 ZMYND11

Column: Table5.XLSX-Sheet1-Supplementary_Table_5_A_network_of_PD_genes_and_the_genes_directly_affected_by_PD_genes
Caption: Click here for additional data file
Genes (38): AHSA1 ATN1 BAG1 CASP7 CDK5 CDK5R1 CRMP1 DNMT1 ENO2 GRIN1 GSTM2 HDAC1 HDAC6 HSPB1 IMMT L1CAM MAP3K3 MCL1 NEDD8 NR4A1 NUCB1 PCNA PDHA1 PIN1 PPID PRKACA PTGES3 RAN RGS4 RPH3A SLC8A1 TH TRAP1 TXN USO1 VDR YWHAH YWHAZ

Column: Table5.XLSX-Sheet1-Unnamed_2
Caption: Click here for additional data file
Genes (52): ADD2 AMPH ANK1 APEX1 BAX BCL2A1 BCL2L1 BRCA1 CCT5 CDK16 CRYAB DCX DNAJB1 DNMT1 EED EPB41L3 EXT2 GNAI2 GNAO1 GRIA1 GSK3B GSTM1 HABP4 HSP90AA1 IRS2 KRT18 LRRC1 MAP2 MAP3K3 MAPK10 MAPT MORF4L2 NDEL1 NFKB1 NR0B2 PDHB PLA2G15 PSMA3 PSMD11 RAB1A RAD54L2 RAP1GAP SIN3B SMURF2 SNCA SPTAN1 TH TNFRSF1A TUBB UCHL3 YWHAB ZBTB16

Column: Table3.XLSX-corrnate_corr-Supplementary_Table_3_The_immune-_or_PD-directed_neighbour_co-expressed_network_IOPDNC_network
Caption: Click here for additional data file
Genes (211): ABCF1 ABL1 AGTPBP1 AHSA1 AKR7A2 ANXA7 AP2M1 ARHGAP5 ARHGEF1 ARHGEF11 ATF1 ATN1 ATP6V1E1 BAG1 BCAP31 BGN C1D C8A CASP4 CASP7 CASP8 CBX1 CDK2AP1 CDK5 CDK5R1 CFLAR CLTB CLTC COPB2 COPS6 COPS8 CREBBP CREG1 CRMP1 CRYBA1 CSF2RB CSNK2A1 CSTF2 CTNNA1 CYBB DCTN2 DDX1 DLGAP1 DNAJA3 DNMT1 DUSP3 EIF3B EIF3F ENO2 EPB41L3 F2 FARP2 FEN1 FEZ2 GAS1 GDI2 GEMIN7 GFRA1 GOLM1 GPRASP1 GRIN1 GRM1 GSTM2 GTF2B HDAC1 HDAC6 HLA-E HNRNPD HSPB1 IARS1 IDH3B IFI16 IL6ST IMMT IMPA1 INPPL1 IQGAP1 ITGB1 ITGB2 JUN KARS1 KHDRBS1 KIAA0513 KLF5 KRT18 L1CAM LILRB1 LYN MAP1A MAP3K2 MAP3K3 MAPK6 MAPK8IP2 MAPK9 MAPKAPK2 MCL1 MCM3 MXD1 NAE1 NCF4 NDUFA5 NDUFA6 NDUFB8 NDUFS1 NEDD8 NEXN NFKBIA NKRF NME1 NMI NR4A1 NUB1 NUCB1 OAZ1 PAFAH1B1 PAK2 PCBP2 PCNA PDHA1 PDHX PECAM1 PFDN1 PFN1 PHYH PIN1 PJA2 PLEKHB2 POLB PPID PPP2R1A PPP2R5A PPP2R5E PRKACA PRKCB PRKCZ PRMT5 PSMA1 PSMA7 PSMB1 PSMB2 PSMB7 PSMD2 PSMD5 PTGES3 PTPRN PXN RAB11A RAB13 RAD21 RAN RAP1A RB1 RBPJ RELA RFC4 RGS4 RGS5 RGS7 RHOC RNF14 ROR2 RPH3A RPL9 RPP30 RYBP SAE1 SAP30 SCG5 SGO1 SHC1 SLAMF1 SLC8A1 SMAD2 SMARCD3 SNCA SNRPB2 SRC SREBF2 STAM STK39 STXBP1 SVIL TERT TH THRA TLR2 TNFRSF10A TRADD TRAF2 TRAP1 TRIM37 TRPM2 TUBB3 TXN UQCRC2 USO1 USP9X VASP VAV1 VDR WAPL WASF1 WDR77 XRCC6 YWHAB YWHAH YWHAZ ZBTB16 ZMYND11 ZNRD2 ZWINT

Column: Table3.XLSX-corrnate_corr-Unnamed_2
Caption: Click here for additional data file
Genes (238): ABL1 ACAT2 ACTA1 ACTB ACTN1 ADD2 AGTR1 AIMP2 AKR7A3 AMPH ANK1 AP1B1 APEX1 ARCN1 ARHGAP1 ATF7IP ATP6V1G1 B2M BAG2 BAX BCL2A1 BCL2L1 BRCA1 C1QBP C8G CALB1 CCNH CCT5 CD14 CD46 CDK16 CDK5 CHD3 CIRSR CLTB CNKSR1 COL1A2 COPS3 COPS5 COPS7A CORO1A CREB1 CREBBP CREM CRYAB CRYBB3 CSF2RB CSTF2 CTTN CUL1 CYCS DCX DLD DLG1 DLGAP2 DNAJB1 DNMT1 EED EIF2S2 EIF3G EIF6 ELAC2 EMG1 EPB41L3 EXT2 F8 FADD FEZ1 FOS FYN GNAI2 GNAO1 GNAQ GNAZ GPI GPRASP1 GRIA1 GRIN1 GRIN2B GRM1 GSK3B GSTM1 HABP4 HAX1 HCK HCLS1 HDAC1 HLA-B HLA-G HNF1A HNRNPK HSP90AA1 HSPD1 HTATSF1 ID3 IDH3G IFI35 IL6R IRF2 IRS2 ITGA5 ITGAM ITGB1 ITGB4 KIAA0408 KRT18 LDHA LDOC1 LRP2 LRRC1 LRRC59 MADD MAP1A MAP2 MAP2K2 MAP2K4 MAP3K3 MAPK10 MAPT MCM6 MDH2 MED1 MORF4L2 MRPL28 MSX1 MXD1 MYCN MYO5A NCF2 NCK1 NCKAP1 NCOA4 NDEL1 NDUFB1 NEDD8 NEFH NEFM NFATC3 NFKB1 NIT1 NOS3 NR0B2 OAZ2 PAFAH1B1 PAFAH1B3 PAPOLA PBX1 PCSK2 PDHB PEX7 PFN2 PGAM1 PLA2G15 PLA2G4A POLA1 POP4 PPP2CA PQBP1 PRKACA PRKCB PROZ PSMA3 PSMA4 PSMB3 PSMB5 PSMC1 PSMD11 PSMD4 PSMD5 RAB1A RAB5A RAD17 RAD21 RAD54L2 RAP1GAP RASA1 RB1 RELA REPS2 RET RIPK1 RNF2 RPL10A RPL7 RPS3 RUNDC3A SACM1L SERPINB2 SH2D1A SHH SIN3B SLC12A2 SLC25A4 SLC6A3 SMURF2 SNCA SNRPD2 SNRPD3 SNU13 SPTAN1 SRC SRI STAG2 STX1A SUMO3 SYK TBPL1 TH TIMM8A TLR1 TNFRSF10D TNFRSF1A TNFRSF4 TNFRSF8 TRADD TRAF2 TRIM9 TRPC6 TSNAX TUBA1A TUBB TUBG1 UBA3 UBE2D2 UCHL3 UQCRC1 VAMP1 VAMP4 WNT5A WWC1 XRCC5 XRCC6 YBX1 YWHAB YWHAZ ZBTB16 ZNF205 ZW10

Column: Table8.XLSX-Sheet1-Supplementary_Table_8_The_detailed_statistical_results_for_western_blot
Caption: Click here for additional data file
Genes (6): GAPDH GRIN1 HABP4 NME1 PSMB7 STX1A
